Paper: PMC7948369
Source: Rummagene, which extracts columns of genes from supplementary tables. Genes are given as human symbols even where the study used another organism, and not in the table's order.

Column: 13075_2021_2458_MOESM1_ESM.docx-0-GENE
Caption: The TWAS identified **1**  Additional file 1: Supplementary Table1. TWAS results of hand osteoarthritis
Genes (484): ZNF517 RNASET2 ENDOG TPBG CCR2 PLEKHA4 LILRA5 THEM4 ARIH2 ANKRD9 GRPEL2 PGM2 ANKFY1 EIF3F ABHD2 SH2B3 BUD23 CD40 PTOV1 PUM2 LARGE1 TAX1BP3 PIGK PNPT1 PGGT1B IL15 FZD2 SERGEF SPCS1 PRKACB GCNT4 GTF2E1 ZNF524 TDRD9 BTNL8 ZNHIT6 RPS17 TMEM175 TMEM169 MS4A14 DDX10 MRPS34 RAD51C RPL36 PLCL2 NUCKS1 NQO2 OSGIN2 TMPRSS11D ZNF302 CLOCK TOMM22 TCN2 EBF4 TSLIG2 WDR6 MRPL35 PPFIA4 ZNF793 DYNLT5 RARS2 OGN FPR3 EFR3A SCARB1 ZNF839 ST6GALNAC3 UBE2F FBF1 MMUT GTF2E2 CNTNAP1 PLEKHM1 DUSP16 SCAMP5 FILIP1 PVRIG ZCCHC9 PEX13 CC2D2A FHIP1A FBH1 APOL1 EXT1 MAPT SERPINF1 RNF13 BLK DHX34 HOXA9 LETMD1 DYNLT1 PEX5 ZSWIM7 ALDH6A1 MPPED2 FASTKD4 SFTPD TBC1D9B CD44 DERL3 ATP8B4 SIPA1L2 APBA2 IRS2 USP45 BACH2 RFLNB DNASE2 CDH23 SLC20A1 TAGLN2 POU2AF3 STAB1 SEMA4A RASSF2 SPRED1 ZNF491 FLII BCS1L NCKIPSD IDH2 LILRA3 TMEM40 FRAS1 ERGIC1 PYM1 SLC46A3 KAT2B P4HTM PSMB4 GGCT FLI1 POLG2 METAP2 EIF3M RRM1 TIPARP CFD CYB5D2 COMMD5 RMI1 POGZ CXCR6 SNAP29 ISCU RPL36AL MPP2 GSTO2 NBN IRF1 RIC3 SNX27 ANKH POMC UBXN6 VRK2 VPS8 ACTG1 PKHD1L1 CASP1 CRHR1 PTBP3 EIF2B2 MBP STRN4 SLC37A1 HDHD2 SETDB1 TBC1D23 UBQLN4 PPIA MACROH2A2 SLC36A1 SPOCK2 CDC34 IER5 MTHFD1 ADAM8 SUOX SEH1L ATP6V1A PPA2 TMEM185B FEZ2 CLCN6 DND1 WHRN RARS1 TFCP2 RPS26 ELP1 NBL1 PHLPP2 ENO1 KLC1 NT5DC2 ZBTB38 ZNF107 SMARCB1 UBE2B SLC51A SKP2 SLC4A2 ACOT4 GPX3 TTC39B DAPK1 BAMBI DOK6 ACOT1 DYRK4 NICN1 MZT1 DEMA1 ITIH4 DEF8 HDDC2 NUP88 ARL16 ICA1L P2RX1 CDK11A DDX17 INTS1 TRAP1 SERPINF2 CAMLG SLC22A4 CD160 DPY19L2 NEBL REEP5 GKAP1 PRDX5 EPS15L1 MRPL36 IPPK MLLT10 NUCB1 STX8 ALDH3A2 BST1 SPATA33 KIAA0232 PARD3 POLE IARS1 SLC71A2 KANSL1 XRCC3 ARL17B KCNQ5 TCTA LPXN ALCAM AGBL3 LRRC37A2 IGSF22 PALM2AKAP2 RAPGEF1 ACAT2 GAL3ST4 GNL3 PANK2 FAU CNPPD1 MAP1LC3B GRTP1 FANCG MTMR4 SYNGR1 L2HGDH KCNAB1 CCT8 COPG2 POLR1E CIB1 PASK ZNF571 TRPM7 C2CD2 CCR3 SAR1A HSD17B1 RCOR1 SAP18 NFATC1 GNG2 EPRS1 SUN2 JMJD4 ST3GAL3 USP3 EEF1AKMT1 DNAJB11 LIAT1 PRUNE1 KCNJ1 BLOC1S2 DBNL TM7SF2 SPAG7 TUBG2 RBMS2 PSTK PNMA1 PDE8B FBXO3 GATAD1 PPP1R15A RNASE3 SUCLA2 CHMP2B EGLN3 CHN1 CHN2 SLC16A6 R3HCC1 PEF1 SAMD12 ADORA2B CASP5 SFXN5 ZNF649 ABRACL NOL12 EXOC4 FRMD3 CCDC13 TOB1 TGFBI TLR5 ARSB TNNI2 DIXDC1 ALOX5AP SH3TC1 ACSM5 TMUB2 CARD16 RAB40C CCNT2 VPS11 GCC2 RBP1 PRPSAP2 MAP2K3 MED6 NFKB1 LACTB2 FAM8A1 LRRC37A JMJD8 CIZ1 CTNNB1 HERPUD2 RNF182 ZNF880 IL18R1 PRCP CTBS MLKL FADS1 TOM1 ADORA3 TANC2 NSUN2 HEXD SRD5A3 ANKDD1A PSMD1 PARK7 FAM43A FYCO1 ANKRD44 CHAF1A TCF7 CEP68 SKP1 CCDC127 DDX5 EFCAB14 CFL2 DYNC1I1 IRF4 TMEM121B RSPH3 KAT6A ZNF480 NUS1 RNF149 NDFIP1 SLC22A5 STIMATE UQCC6 RCN3 MPND STN1 PXK FCER1G ATP6V0E2 HEATR4 ITFG2 DHRS3 PAOX ASCC1 ADAM15 WASF3 FNTB PROK2 QRICH1 HMOX2 ANKK1 CYB561 BZW2 CLBA1 MTRF1 SLC49A4 BAZ2A ACACB DDX31 FBXO8 SETD6 PGAM5 BBS10 SIN3B DMAC2L FAH FADS2 ZNF514 ZMYM5 PRR11 SLC35B4 GNRHR GASK1B SYVN1 SEMA4B CTDP1 HERPUD1 HSPBAP1 SYK ABI3 RAB29 USP4 AFF3 FASTKD1 TCFL5 CLEC12A DDA1 FASTKD2 ST7 AKR1C2 ELK4 PELI1 MAPKAPK5 STYX HIPK2 PARP14 L3HYPDH ELF2 AK5 XPA SAT2 ZNF138 IL17RA ATF5 DLL1 ZNF622 MON1B UNC45A LSM6 PKN3 LYRM7 ACTR5 ALG8 PDXP ACOX1 CNOT1 SRP19 DCBLD1 PSMD2 MXI1 ADAM28

Column: 13075_2021_Article_2458.nxml--Tissue
Caption: the differentially expressed genes detected by mRNA expression profile yielded 5 common genes: DHRS3 (log**2**)  The candidate genes identified by both TWAS and mRNA expression profiles of osteoarthritisDHRS3SKP2IRS2TOB1PPP1R15A
Genes (7): CCR3 GGCT ZNF880 PARD3 NCKIPSD R3HCC1 RIC3

Column: 13075_2021_Article_2458.nxml--Gene_name
Genes (5): PPP1R15A SKP2 DHRS3 TOB1 IRS2
